Gene lists read by software from the paper's tables and supplementary files (Rummagene). Names were converted to human gene symbols, whatever the organism studied; row order is not kept.

Genes (9): CCL11 CCL5 FGF2 GAPDH IL10 IL6 KITLG UBC VEGFA
Column: 13046_2019_1118_MOESM1_ESM.docx-1-Genes
Caption: The plasmid GFP-C2, GFP-PKD**1**  Table S1-S6. (DOCX 18 kb)

Paper: PMC6404326
